Paper: PMC9754194
Source: Rummagene, which extracts columns of genes from supplementary tables. Genes are given as human symbols even where the study used another organism, and not in the table's order.

Column: pone.0279211.s008.docx-0-Names
Caption: strongly positively correlated with AIF-1 expression in lung SCC (S5 Table) and lung adenocarcinoma (**S6 Table**)  AIF-1-related molecules in lung adenocarcinoma.(DOCX)  Click here for additional data file
Genes (44): IRS2, C3AR1, SIGLEC9, TIPE2, EYS, IL6, DOK2, GMFG, SPIRE2, CD68, SPI1, LAIR1, MS4A6A, HCK, C1QC, FCER1G, TYROBP, VEGFD, C1orf162, VEGFC, TACC2, C1QB, PPARGC1A, LAPTM5, ICA1, CD33, GAN, KIAA1549, CABYR, LRRC25, C1orf56, HYKK, CCDC183, INHA, CD4, CD53, LST1, C1QA, CD86, VEGFB, HAVCR2, LY86, MNDA, OVOL2

Column: pone.0279211.s007.docx-0-Names
Caption: p38-MAPK and JAK/STAT3 signaling were strongly positively correlated with AIF-1 expression in lung SCC (**S5 Table**)  AIF-1-related molecules in lung squamous cell carcinoma.(DOCX)  Click here for additional data file
Genes (54): KAT2A, CD68, MORC2, OTX1, PLEKHH3, MZT2B, VEGFD, SPI1, PRICKLE3, GMFG, MS4A6A, ESS2, CD53, SLC25A1, FCER1G, C1QC, GIMAP4, LAPTM5, FBXL19, GTF2IRD1, HLA-DRA, IL6, TIPE2, ZNF74, HLA-DMB, TNK1, MZT2A, RNASE6, FANCE, PPP1R27, SACK1H, LST1, C3AR1, C6orf136, SLC7A7, TYROBP, PTCD1, TTLL12, PACSIN3, VEGFC, IQANK1, MTA1, IGSF6, JUP, MNDA, C1orf162, GPR65, LAIR1, CD300LF, C1QB, DDR1, SLC6A8, CYBB, HAVCR2

Column: pone.0279211.s003.docx-0-Name
Caption: at 37°C to block non-specific binding. The sections were incubated with primary antibodies (1:100; **S1 Table**)  Antibodies used for Western blot, immunohistochemistry and immunofluorescence Staining.(DOCX)  Click here for additional data file
Genes (6): IL6, AIF1, CD68, TP53, STAT3, VEGFA
